Paper: PMC6166933
Source: Rummagene, which extracts columns of genes from supplementary tables. Genes are given as human symbols even where the study used another organism, and not in the table's order.

Column: pone.0203708.s014.xlsx-Sheet1-Primer_for_qPCR
Caption: Bio Inc. according to the manufacture’s recommendations. The primers and antibodies are listed in **S6 Table**  Information of primers and antibodies.(XLSX)  Click here for additional data file
Genes (24): CDH2 CDKN1A DDX6 GAPDH KLF4 LIN28A MECP2 NANOG NCAM1 NHS POU5F1 RBL2 RHOC RO60 SNAI2 SOX2 SSPN STEAP3 SYNJ2 TGFBR2 THY1 TNRC6A ZEB1 ZEB2

Column: pone.0203708.s011.xlsx-Sheet1-Unnamed_7
Caption: on Day 3 during OSKM transduction using the Agilent Human Microarray Chip (S3 Fig, **S3 Table**)  Microarray analysis of OSKM- and siRNA-treated TIG-1 fibroblasts.(XLSX)  Click here for additional data file
Genes (247): ABCC11 ABCD4 ACTRT3 ADH4 ADRA1B AGER ANGPT4 ANTXR2 ANXA8L1 AP1M1 ARF6 ARHGAP29 ARHGDIA ASAH2 ASB1 ASIC1 ATF6 ATG16L1 BCKDK BHLHE41 BIVM BKGD BMPR2 BSN C1orf122 CA12 CALML4 CAND1 CAPRIN1 CASC3 CBX5 CD2BP2 CDCP1 CERS6 CFAP91 CFL1 CKLF CLASP1 COA5 COL11A2 COPS5 CPSF4 CREB3 CSDC2 CST2 CTDSP1 CUEDC2 CYFIP2 CYP3A7 DAP DBNDD2 DCAF6 DENND1B DEPDC4 DHX38 DIABLO DMRT2 DNAJC17 DNMT3B DPY19L4 DSN1 DUSP11 DYSF E2F1 EIF4B EIF4EBP2 EOLA2 EPB41L1 EPM2AIP1 ESRP2 FAM234B FAM91A1 FEZ1 FFAR1 FGFBP3 FHOD1 FLII GAB2 GATAD2A GBP1 GDF15 GEM GGA2 GJA3 GPD1 GPSM2 GTF2H2C_2 HAUS4 HBB HECTD1 HMGN1 HTRA1 IGL IKBIP IL17RE IMMT IMPDH1 INO80C INPP5A INPP5D IPO5 ITPRIPL1 JAGN1 JMJD7-PLA2G4B KCNA10 KCTD9 KIF3B KIF5C KIF9 KITLG L3MBTL1 LAMTOR1 LBX1 LDLRAP1 LEPROT LGTN LRFN4 MAGT1 MAL MAP1B MAPKAPK2 MDFIC MIEF1 MITF MMADHC MOB1A MRM2 MSMO1 MSRB2 MYH14 MYO18A NAP1L5 NDC80 NEDD4 NFKBIA NHERF2 NHS NIPAL3 NMT1 OCIAD1 OPN3 OTUD5 PBX3 PCSK7 PGGHG PHKB PLEKHM2 PNLIPRP2 PPP1R7 PPP2CA PPP4R3A PRIM1 PRR7 PRRC2C PSMA1 PSMD9 PTPRB PTPRF PTTG2 PYGB RAD50 RADIL RGS5 RHOBTB2 RNF103 RNF11 RNF148 RPS3 RPS6KB1 RPS6KL1 RRAGB RRH RSPO2 RTF1 SAMD1 SCRN3 SDR42E1 SEC63 SEPSECS SETD2 SGK3 SHD SINHCAF SIPA1L2 SLC25A4 SLC35C1 SLC38A1 SLC38A7 SNRNP200 SNTA1 SNX27 SORT1 SPACA9 SPATA22 SPATA33 SS18 SSPN SSR1 STAG2 STAP2 STAR STARD10 STAT1 STEAP3 STK39 STRIP2 SYNE1 SYNJ2 TAF1B TBC1D19 TDO2 TENT4A TENT5B TM6SF1 TNFAIP2 TNFRSF12A TOB2 TOP1 TRAF6 TSACC TTC17 TTC21B TTC3 UBAP2L UBOX5 UCHL5 UCK1 VCPIP1 VEZF1 VMA12 WHRN WNT6 WSB2 XPNPEP3 YES1 YWHAQ ZBED5 ZBTB7B ZDHHC20 ZDHHC21 ZFTRAF1 ZIK1 ZNF214 ZNF394 ZNF551 ZNF566 ZNF622
